Paper: PMC5875410
Source: Rummagene, which extracts columns of genes from supplementary tables. Genes are given as human symbols even where the study used another organism, and not in the table's order.

Column: ott-11-1697.nxml--Gene
Caption: Combined with BC, CC, and DC scores, the top 10 nodes are listed in **Table 2**  The top 10 nodes in the protein–protein interaction networkKRT40FASLGHCKALBTFAP2ABTKLCP2LATVAV1ITK
Genes (10): KRT40 PLK1 VIM TFAP2A HCK CFTR CD247 PLG ALB ZAP70

Column: ott-11-1697.nxml--Gene_1
Caption: Combined with BC, CC, and DC scores, the top 10 nodes are listed in **Table 2**  The top 10 nodes in the protein–protein interaction networkKRT40FASLGHCKALBTFAP2ABTKLCP2LATVAV1ITK
Genes (10): DLG2 ZAP70 HCK PLG ALB KRT40 FASLG WT1 CFTR TFAP2A

Column: ott-11-1697.nxml--Gene_2
Caption: Combined with BC, CC, and DC scores, the top 10 nodes are listed in **Table 2**  The top 10 nodes in the protein–protein interaction networkKRT40FASLGHCKALBTFAP2ABTKLCP2LATVAV1ITK
Genes (10): ITK KRT40 FASLG TFAP2A LCP2 VAV1 LAT HCK ALB BTK
